Paper: PMC13585789 (part 1 of 2)
Source: Rummagene, which extracts columns of genes from supplementary tables. Genes are given as human symbols even where the study used another organism, and not in the table's order.

Column: v1.xml-Table_1-Protein
Genes (222): PON1, HSP90B1, VNN1, RARRES2, LYZ, ECM1, PCMT1, ABO, F12, HLA-A, SHISA4, AHSG, IL6R, PGM1, PRG4, CD200, TGOLN2, LGALS3, SELL, DEFB1, ST8SIA3, HLA-DPA1, THBS4, OBP2A, LRG1, TMPRSS5, CNDP1, CLUL1, MST1, OLFML3, ERAP2, SNCG, HAPLN1, SAA1, PLXNB2, SMPDL3A, ESD, ERAP1, FUCA1, GPNMB, FDPS, CPB1, SIRPA, OSCAR, LAMB1, CD109, CFD, GSTO1, C16orf89, RMDN1, LBP, BMP7, PRSS8, BTN2A1, MAN2B2, ACP6, CFHR3, TMED4, CFHR1, HLA-DRB5, ST3GAL6, LAMA2, ENTPD6, ZP2, NAGLU, SCUBE2, VMO1, CHI3L2, CST4, EMILIN2, CD84, SFRP4, CTSC, SOD3, GGH, EXT2, FREM2, GALNT6, CLEC3B, MMRN2, MMP3, ABHD14A, NQO2, MANEA, CPVL, SCN4B, SERPINF1, HLA-B, MANBA, CTBS, CST3, LAMC1, PLD4, MANSC1, SMPDL3B, FGFR4, TRH, ACE, PILRA, PPIB, NID1, CADM4, SPON2, AGT, CDH23, FCGR3A, C1QTNF3, CPPED1, PPIC, DBH, LILRA2, PCYOX1, BST1, DPP7, NCMAP, IMPDH2, WFIKKN2, HP, GRP, IFI6, PDGFRB, COLEC11, VWA7, MATN3, GAA, CLEC11A, GM2A, PROCR, ARSG, CHST3, SCRG1, FAM20C, CFHR2, SRGN, HS3ST1, MSLN, DRAXIN, COL18A1, FUCA2, LAMA4, CHI3L1, LTF, MRC1, FCGR2A, SIGLEC14, FCGR3B, CCL2, ADAM28, LY75, CPM, SIRPB1, FAM3B, COL11A2, CD33, PROZ, FGFBP2, UQCR10, TNFRSF8, SLC38A10, DPP3, CST6, IL1RAP, GAL3ST4, RNH1, GPR37L1, HRG, PAMR1, PAPLN, SEMA6C, TCN2, GSS, CALCA, NCAM2, KLK7, CPAMD8, LPA, DPT, CTSB, NRN1L, PCSK9, CHIT1, GALC, LRP11, KLK11, VCAN, FCGBP, CTSH, HLA-DRB1, BTD, PGA4, C1S, COL6A2, GSTP1, RNASE4, CLN5, AGA, NUCB2, DDT, NID2, DSC3, VASN, CTSS, APMAP, LAMC3, LAMC2, HLA-C, ADD1, PLXDC2, CTSF, GALNT15, C4A, PCDHB16, CRELD1, LAYN, PEBP4, PCDHGB7, OAF, CNTN2, HLA-DPB1, LRP8, VCAM1, SCG3

Column: v1.xml-Table_1-gene
Genes (293): SERPINB6, CD109, RPUSD1, PCDHGA2, LAYN, LY75-CD302, PAPLN, F10, OR12D2, LAMC1, CTSH, SMPDL3A, FUCA2, FGFBP2, GRK4, HLA-B, IRAK2, SIGLEC14, PGA3, HRG, SERPINB9, CFH, HAUS8, NCMAP, IL1RAP, GALC, GSTO1, SEC11C, BST1, EXOSC7, AHSG, LILRA2, XKR8, SCRG1, CPVL, FCGR2A, RHOBTB2, OBP2A, SLC38A10, EXTL1, MANBA, PPIL4, PPIC, PDGFRB, CTBS, C1S, LAMC3, SRGN, TMPRSS5, COLEC11, FREM2, MICB, HLA-G, PES1, DPT, MFN2, SPON2, CPM, SFRP4, PCSK9, VMO1, PCDHGA12, PCDHB11, CFHR4, RARRES2, CHIT1, ANKRD28, TARM1, KAT8, ZNF165, MAN2B2, ZBTB12, TRAPPC14, ADAM28, BMP7, NID2, FAM3B, TRIM38, C16orf89, HSPA6, GFOD2, TRIM39-RPP21, LBP, TRIM10, COL6A2, SLC36A3, SIRPB1, LTF, OLFML3, SCUBE2, ACP6, INSC, CYP21A2, ZFP57, SOD3, ST8SIA3, SELL, GALNT6, IPO9, C10orf105, KLK10, HLA-DRB5, CETN1, RAET1E, ACKR2, DBH, HLA-DRB1, SEMA6B, LYZ, GPSM3, MANEA, PEX3, PAMR1, DUSP18, BTD, VASN, HSP90B1, TOMM7, ANG, NKAIN3, ADD1, HMCN1, CPAMD8, VCAM1, MMP3, POU5F1, CD200, TTR, CNDP1, HLA-DQA1, PPT2, IRGQ, VNN1, GALNT7, SIRPD, F12, PKLR, SDHC, CLEC11A, MAD2L2, SELP, HP, MARVELD3, NINL, TRH, LRP8, HPS5, TSGA10IP, CST1, DHODH, CAST, SMPDL3B, PRKAR1A, DHX38, AGA, NT5DC3, DDR1, HMGCL, GLT8D2, RHOA, LAMA4, PROZ, GSTT2B, DPP7, LAMC2, CPB1, NQO2, CST6, PLXNB2, ABO, ESD, FCGR3B, EIF2S2, PBX2, PON1, TARS2, DEFB1, DCBLD2, PDC, WFIKKN2, BIN2, CFHR1, LRRC56, TGOLN2, CHI3L2, GPNMB, PGM1, DEFB115, ERAP2, TRPC4AP, HLA-DPB1, FCGR2C, CFAP126, NEU1, MSLN, CFHR5, TDG, BSN, RIN1, ZMAT5, GSTP1, MICA, HLA-C, CUL4A, FCGR3A, GLDN, IER3, MRC1, EMC3, CD33, BTNL2, DLGAP5, SNCG, IL6R, HLA-A, GPR37L1, CLUL1, DSC1, NID1, CPPED1, CFD, PACS1, ATP6V0A1, HLA-DQB1, GPR65, PLD4, NTAN1, LY75, SCN4B, CHI3L1, AGT, HLA-DPA1, ZP2, KLK7, WDHD1, FAM25A, ERAP1, FBXL3, BBS1, HORMAD1, LGALS3, CST9, CTSC, SIRPA, CCHCR1, FCGBP, GALNT15, LUC7L3, TMED4, WWP1, ARAP3, KCNK10, PARP3, APOE, HLA-DRA, PROCR, CST7, DLGAP4, OR2H1, PCDHB8, EMILIN2, OAF, PRRC2A, VARS2, NCAM2, DSTYK, CHST3, MANSC1, THBS4, FAM20C, CNTN2, UQCC1, CTSB, CDX1, LPA, HLA-DOB, EDIL3, NUCB2, MLLT11, PILRA, TSBP1, ACE, COL18A1, ACTN3, HLA-DQA2, CCDC40, C1QTNF3, PEBP4, SERPINF1, MATN3, EDEM2, TOB1, FGFR4

Column: v1.xml-Table_2-Gene
Genes (7): BSN, ACE, CD33, CTSH, APOE, BIN2, SIRPA

Column: v1.xml-Table_2-Protein; 44477_2026_48_MOESM2_ESM.xlsx-Table_S13-Table_S13_Mendelian_Randomization_results_for_CSF_proteins_and_Alzheimer_s_disease_Braak_stage_and_CERAD_score
Genes (10): MST1, HS3ST1, CD33, PLXDC2, HLA-DPB1, SIRPA, ACE, CTSH, GALNT6, FCGR2A

Column: 44477_2026_48_MOESM2_ESM.xlsx-Table_S2-Table_S2_Characteristics_CSF_proteins
Genes (2337): VSIG4, GNRH1, CYSTM1, GORASP2, NPTXR, FOLR2, LUM, ENPP6, NQO2, UQCC4, MCAM, NETO1, MGP, PLD5, OGN, CDKL1, HLF, LAMP2, SERPINA4, SEMA7A, PCSK6, APOC2, SPINT1, PTK7, HSPB6, MILR1, ENOPH1, ADAMDEC1, ORM2, PLXNA4, HS6ST2, B3GNT9, NELL2, MAN2A2, PDIA2, TTLL6, PROC, LAMA2, GUCA2A, EPHA6, HAPLN2, FGFR4, SEMG1, MEGF10, PSMA1, SERPINE2, AP1B1, GABRG2, SELL, ITGB2, MDH2, SPRR2D, SEMA4A, DYNLL2, WBP2, GYG1, C1orf56, EFEMP2, BMP5, TMEM130, EFNA1, MGAT3, SIAE, MT1A, ATRNL1, CHMP3, SEMA4C, PCYOX1, NAGLU, PTPRJ, RCSD1, AMY2B, LRRC4B, MYLK, MTSS2, TNFSF13, PTPRC, TRH, ST8SIA4, SLC39A10, VAPA, PTTG1IP, ART3, LGALSL, CACNA2D1, SNCA, SHISA6, CNR1, SMOC2, PSMA3, EFNB3, LYPD6, HEBP1, CADM3, SULF2, INHBC, TNFRSF19, PGLS, DCC, NEO1, EPHA4, APOA4, SOD2, VEGFC, BTF3, ST6GALNAC1, HSP90AA1, SUMO2, ADGRG6, CAMK2A, MAGEA8, BMP6, KRT31, CTSF, DNAJC3, LDLRAD3, ADGRG1, SLC8A1, PYGM, PCDHAC2, EGFR, GCSH, OLFM1, SEL1L, PCDHGC5, ACE, KRT6B, CBLN1, TGFBI, MAMDC2, CHST8, SEMA3D, NSD2, GDF11, SERPINA3, IFI6, TNFRSF10C, FABP3, STX1B, SCARA5, SIGLEC14, CNTN2, SLITRK3, DNPH1, C4A, UST, CSMD2, SPON1, APOB, SIRPA, CD93, RGN, SYN1, LRP3, UBL7, TOLLIP, MGAT5, EIF4G3, GLUL, COTL1, TNFRSF8, BSG, CD38, CRELD1, GUCA2B, SERPINA10, SLIT1, ICOSLG, MCFD2, CLUL1, FBN2, SUMF1, DNAJB11, CPXM2, EHBP1L1, FGL2, COL21A1, NRSN2, TLL1, MDGA1, FSTL4, RBP4, AKR1A1, COLEC12, TPT1, GRIA4, CARTPT, CALB1, GALNT5, BASP1, SVIP, PGK1, SLURP1, NCCRP1, PTGFRN, PRDX1, ITGB4, CSRNP3, SORCS3, ANGPTL1, C5orf15, PCP4L1, SAA4, NUCLEOLIN, TMEM9B, YIPF3, TIE1, YWHAB, MAN1A2, PLCD1, SCG3, ADGRL3, ZG16B, TNFSF8, DTD1, VSIR, PLXNC1, FUT8, RNH1, DLK1, ITGA6, TNFRSF12A, DCD, GAS6, TICAM1, EPHB6, C1GALT1, UBE2D3, CD44, SLITRK1, SCAMP1, KRT36, FAIM2, GNG12, ARMH3, ADGRL2, VNN1, ASTN1, RNASE1, ERAP1, MAN2A1, RAN, MYL6, CD99L2, RTN4RL1, FGFR1, ENSA, S100A4, TAFA1, IGF1, CDC50A, COL11A2, SST, NECTIN3, NCAM2, GLDN, BTD, SLC8A2, PDGFRB, SLC24A2, LASP1, ST13, RTBDN, CFI, MAP1B, FAM3C, FCGBP, VSNL1, ACO1, PRELP, CFH, CXADR, PCDH12, ATP1B1, PON3, ARHGDIA, TPP1, VWC2L, CTSV, ZNF648, PLXNA3, LRTM2, REEP1, ACTR3, BAMBI, TMEM9, CNTN1, ACVR2A, NTNG2, PLXND1, CD55, TKT, CACYBP, DNASE2, PRL, SEMA4B, KRT16, KRT71, PEPD, FAM3B, GARS1, IL1R2, CHST1, PCDHB15, SEMA3A, IGFBP3, SLC39A12, PLBD2, CPA1, SMPDL3B, ALDOC, ACYP2, BGN, MDK, TMEM132B, PGM5, AHSG, ANXA7, SDC2, TWNK, TRIL, GBE1, CDH12, TGM1, HLA-DPB1, ERAP2, STX6, HSPA4, DRAXIN, AMPH, TOR1B, RADX, HLA-DRA, TMX4, GIPR, KRT14, ITGB1, SGCE, GC, PODXL2, NAGPA, CRYAB, PRRT2, MT1E, HABP2, NSG1, NTRK2, TLN1, ITM2A, SNAP25, EGFL8, TGOLN2, ALDOA, MBL2, MAN1C1, SELENOW, EFNA5, CPN2, HSPA8, LBP, ITGBL1, NOTCH3, PACSIN1, F11, RMDN1, CFHR2, ANXA2, GNB1, SLC39A6, SCG5, MYRF, RTN4, SUSD5, ERVMER34-1, COLEC10, UNC5B, CNPY2, DPT, CNDP2, ADAM10, NUDT2, GASK1A, GRM5, ABHD14B, CAPG, LPL, DPYSL2, VAT1L, EXTL2, KIRREL3, FCN2, C1QTNF5, PLPPR4, ROBO1, LY86, CA11, ACVR1, ISLR, CCDC102B, LY75, CHGA, PPIL1, CHST12, SCN3B, DLK2, ACYP1, NDRG3, LAMP5, KCTD12, GLP2R, MGAT4A, CFB, NME1, CRABP1, CAMSAP2, LRPAP1, AGA, CORO1C, PGD, CSGALNACT1, PTN, GALNS, LNPEP, SCN4B, CLCC1, HLA-E, ATF6B, UBE2V2, ST6GALNAC5, JAML, TXNL1, TGM4, KIT, PODN, ADPGK, DISP3, CA10, CNNM3, BCAN, HP, GRN, OLFML2A, RANBP1, SPINK5, PLOD1, OLFML1, NSFL1C, CXCL12, FAP, IGFBP1, ACVR1B, MEGF6, KPRP, NAXD, NUDT3, QPCT, TXNDC12, MSLN, CRIM1, VLDLR, RMDN3, GGT7, SERPIND1, DIPK1C, LTBP4, ST6GAL1, PCDHGC4, GLG1, B3GAT1, FUCA1, GALC, PSME2, TMEM132D, TENM3, CD248, STX1A, PIGR, LGI3, CAT, SEMA6C, PEX5L, AMIGO2, MRPL33, MARCKS, ENTPD4, CAND1, CHST15, VEGFA, FAM20A, COL5A3, CD9, SEMG2, GOT1, COL26A1, RELN, BCL2L13, USH2A, IL1RAPL1, TMED7, OLFML2B, EXTL1, ENG, DCHS1, CHST3, GALNT4, TPI1, C8A, TFPI, S100A11, THSD4, PPM1L, REEP2, C1QTNF1, SDK2, ASAH1, ADAMTSL2, LEFTY2, BPNT1, AFM, PRSS8, STIP1, CDC37, C11orf96, VASN, NEFM, FYTTD1, ATP6V1G2, BAG6, C18orf63, ASRGL1, B4GALT1, AXL, HSPG2, PI16, WRAP73, TEK, METTL24, MEGF11, SERPINB4, FABP5, EPHA7, REEP6, TTLL7, CHI3L2, PDLIM5, DMKN, CREG1, AKR1B1, KRT10, LCN1, FBN1, NRN1L, LMAN2, TGFB2, ARPC2, FXYD1, CEMIP, COL16A1, PYCARD, LIPA, NLGN4X, PLXDC1, AAMDC, CX3CL1, FLNC, PLAUR, WDR1, ADAMTS8, CAP2, HBB, INHBA, RECK, GIPC1, ITGA1, BLTP2, PTPRK, VWF, GNS, SSC5D, SCRG1, METRNL, IDUA, B3GAT3, GRIA3, ILDR2, SPRN, ADCYAP1, CPAMD8, A2M, S100A6, STUB1, PCDHB16, GPC4, PGAM2, ERBB4, VCP, EMCN, IFNGR1, STX12, EXTL3, CELA2A, PCDH8, TAGLN, C11orf87, GGH, POMGNT1, PRKAR1A, C8B, LMLN, TAC1, CST6, COL6A1, FKBP3, OLFM2, IGF2R, FRZB, CXXC5, RGMB, CHRDL2, LOXL3, UBE2V1, LRP4, CXCL10, PCDHA6, FABP4, HPRT1, TRHDE, NECTIN1, SDF4, B4GALNT4, FBXO2, PTHLH, NENF, B4GALT4, PCDH9, TACC1, LTF, LSR, CPN1, ICAM1, FIBIN, PTPRB, LMNA, GALNT18, COLEC11, PEAR1, PLEKHB2, BID, CRIP2, SERPINI1, IGFBP4, HACD3, VWC2, S100A9, ADAMTS5, C1RL, PILRA, CALM3, GALNT6, FZD8, DNASE1, THSD7A, ARF3, GNG2, BST2, SUN3, MDGA2, RAP2A, MGAT4B, KRT1, YBX1, TIMP3, CXCL14, NFASC, AP2B1, MYH9, SIGLEC9, MYDGF, FLT3, ATP2B2, ELFN2, UFC1, HAPLN1, ARSA, NCAM1, AEBP1, VMO1, LAMC3, HNMT, GSN, NLGN2, TMEFF1, LY6D, LRP1B, PCDHGB5, FLT4, TMEM132E, FREM1, GDI1, HS6ST3, HTRA1, CBLN4, TMEM25, ADAMTSL5, BLMH, EPHB4, CELSR3, DYNC1I2, C1R, GSTT1, ASPRV1, GPR180, MXRA5, ZSCAN18, ARL8B, CALCA, LYPD1, AIF1, CAPS, CTBS, CSMD1, FBLN1, MT1F, UFM1, OLFM3, SEMA3E, GALNT13, PACSIN2, FRRS1L, ATP1A3, MMRN2, CAPNS1, FXYD6, FGB, PDGFA, SERPINB6, MFAP2, PDYN, FUT1, NID2, SPTAN1, KLK11, PTGES3, ADAM11, LGI1, MFRP, KRT3, CUTA, HPX, SEMA3B, NELL1, GSTM3, BMPR2, POSTN, CAP1, SYCP2L, APOA2, CYCS, SEZ6L, NPPC, EPDR1, TUBB4B, MEPE, ANXA1, HINT1, CASP14, PSMB1, APMAP, DNASE1L1, LEP, HEXB, PRADC1, OTUB1, NUDT5, LRG1, QDPR, GALNT15, LRP11, HEPACAM, SEMA3F, FBLN2, MAG, RNPEP, ADIRF, SFRP1, WDR36, SLC6A1, MGAT1, APOH, SVEP1, LRP8, VAMP3, MASP2, OPTN, RNASE6, CFD, MPZ, ARPC4, RNASET2, NRCAM, CCL2, WSCD1, CHST11, PCDHGA10, LRIG2, WIF1, C1QC, DDAH2, NDRG2, PTMS, YWHAQ, PMEL, CRKL, ESM1, COL1A1, GPLD1, TAGLN2, CPQ, NEFL, B3GNT7, DSP, LAMC1, MAPK1, CLSTN1, ABI3BP, B3GAT2, CPB1, GAPDH, VSTM2L, LRP12, QNG1, TREM2, RDX, ORM1, CAMK2D, GPC5, FGFR2, CTSH, ASPH, OSMR, MMP3, MAP2, PSMA6, PCDH20, ATP1B2, NHERF1, FIBCD1, CHI3L1, PLG, STC2, PDGFB, GNAS, TMED4, GINM1, CHRDL1, CDH1, ST3GAL1, PLAU, MMP15, BOC, BMP7, UBL3, UQCR10, AIF1L, CDH10, SEMA4G, DKK2, TWF2, RAC1, S100A8, PSME1, TNFSF13B, UBE2N, PMCH, F5, C1orf21, CHST6, RAB2A, WNT4, GAP43, SCARA3, RETREG2, ADCYAP1R1, SQSTM1, CSTB, PCDHGC3, LRFN2, DBI, TMEM59L, SMOC1, MINPP1, GAA, TNN, ABCA1, EEF1G, CACNA2D2, CSF2RA, EPB41L3, DNM1, LAMA5, NAXE, CLIC4, SERPINB12, CDIP1, DDAH1, TGFB1, CD83, GALNT3, ADA, ANTXR1, IMPA1, RTN4R, PAM, ACTN1, KLHL4, RPS28, CACHD1, ATF6, CD5L, DSC2, KIAA0319, FZD3, PHF24, TMED3, GPC1, SNCG, GALNT16, PCDHGA3, C9, MLEC, APOM, NRN1, IGLON5, SCG2, BMP2, CNTN4, APOC3, THOP1, PNP, SRGN, IDH1, BLVRB, CCDC126, VCL, PDIA4, TIMP1, HYOU1, RAB1A, PLXDC2, PECAM1, SPOCK2, PRSS2, PSMD9, EFNB2, C1S, ADAM23, FZD6, FAM20C, CKB, PVR, GIP, NDNF, TALDO1, AHNAK, PTGDS, FUCA2, SCGB1A1, SPINK2, TPST1, KRTAP29-1, PITPNA, ANGPTL4, AKAP11, CFP, MB, CD177, MSTN, RNF130, CNPY3, SMPD1, LXN, KIAA1549L, LAIR1, BPGM, FGA, PKM, VEGFD, IGSF8, LTBP2, ITGAV, ADD1, SCN1B, FAH, LSAMP, WNT6, FAM171A1, CRISPLD2, SNCB, CFHR1, ADARB1, MMP19, FRMPD1, LAYN, CDH20, PLA1A, COL8A1, TIMP4, BMP1, SLC4A10, MAP2K1, MED12L, CPE, GALNT17, ESAM, TMSB4X, LGMN, THY1, FURIN, SCLT1, TGM2, DSCAM, PDIA6, CRK, RCN1, ATP1B3, PALM, YWHAE, DSC1, CTXND1, ADM, ATP6AP1, SOD3, NBR1, DPEP2, CD59, PPT1, PLXNA2, NRP2, TAX1BP1, MAN1A1, MAT2B, F2, MIF, SNX12, YKT6, LILRA2, CSPG5, PLTP, PGA4, GDA, LHPP, RAB4B, ANXA6, FLG, FAM9B, LAMA4, SLC1A2, TNFRSF11B, XYLT1, PODXL, RNF11, C5, PCDH18, CRLF1, ITIH4, CPZ, CILP, SERPINA7, PF4, HHIPL1, MMP16, SHISA4, ECE1, PYGB, P3H1, CRP, BST1, RNF150, ANGPTL2, PCDHGA6, TOM1L2, GSTM2, MT3, GREM1, IGF2, CAPZB, VSTM2A, TFF3, MVB12B, C1QTNF3, DDX19B, APOF, CPPED1, CRTAC1, SEMA4D, HDHD2, GFRA3, CACNG8, BCAM, ACTB, TF, SPPL2A, CFC1B, SKP1, KIAA0319L, FMOD, MMRN1, POFUT4, NEDD8, LGALS3BP, LCP1, S100A7, COCH, TENM2, XYLT2, PCSK1N, SCGB1D2, TFRC, SORT1, AMBP, GABARAPL2, NAE1, SYT2, HIP1R, COL28A1, FGFR3, APOC4, LDLR, TMEM178A, IGFBP5, SERPINA1, AKAP12, EGFLAM, CFL2, NXPH3, ITM2C, ADAMTS2, CTSO, PCDHGA12, INHBB, GNPTG, HSPA1B, SHISA7, PRKCSH, AK1, ADAMTSL3, TENM1, ADGRL1, TMEFF2, HNRNPA2B1, SLITRK5, NEGR1, POFUT2, PCDH10, LRRTM2, CLIC6, F12, ARG1, INSR, SERPINC1, ROR1, LINGO2, DSTN, PSMA7, CZIB, UBE2L3, LRIG1, SLC12A5, TOR1AIP2, ABHD14A, SYT1, GRP, FSTL1, CYTL1, ADGRB1, KRT78, TUBA1B, GFRA2, LRRC4C, KRT33B, EPHA10, CORO1B, LYNX1, ATOX1, ADAM15, CD99, LTA4H, SPP2, LRRN1, CDH2, SORCS2, FETUB, NLGN1, GALNT1, SERPINB3, CD74, APP, CPD, PLXNB3, ANTXR2, TXNDC17, IARS1, PCDHGA4, HEBP2, PDGFRL, CSRP1, PCDH17, B4GALT3, MDH1, LOC102723407, CC2D2B, STAB1, FN1, MYL12B, ARHGAP1, IMPDH2, HCRT, CFHR4, LARGE1, LAMA3, PPP1R14A, RAPGEFL1, OMG, CLTB, ECRG4, STMN4, PRKAR1B, CCS, EEF2, GDF15, EFHD2, SPINK6, EVI2A, IDS, SOD1, CALY, ADAM9, C1QTNF4, B4GAT1, PRR4, FHIT, NRP1, MARS1, SELENOP, B3GNT8, C1QA, CD46, COL12A1, SEZ6, WFIKKN2, KLKB1, C8G, HCN1, EMC10, THBS4, PLD4, FAM234B, GRID2, ADGRB2, MATN3, EPHB2, CDSN, MMP24, CCN1, PCOLCE, C1QL1, LPA, SF3A1, PRNP, YME1L1, HROB, CRELD2, NPTX2, NPTX1, NT5E, PGM1, FAM171B, PROS1, ERLEC1, LAMB2, CEL, ISLR2, MAP4, SLC23A2, CORT, PLOD3, DNM1L, PTMA, FRAS1, SIL1, ADAMTS4, PVALB, PSAP, FZD1, PSMA5, FKRP, PCDHB9, P4HB, ABCA2, CAMK2G, PCDH1, CD82, PZP, JAM2, CUEDC2, SEMA6B, GLYATL1, SLC16A1, NOTCH1, GLA, CCL21, CSF1, MMP17, MIA3, NTRK3, ABAT, RAD23A, ESD, PDGFC, SERPINA6, CD58, BGLAP, ADAMTSL4, FLNB, CLMP, STX7, LRP2, EIF4H, MUCL1, C2, FLNA, SLC39A14, PSMB7, MAN2B1, NPTN, DAG1, ENDOD1, PCDHGB7, FLRT3, PCSK1, INAFM1, ENPP2, IGFBP7, CALML5, NRXN2, DCHS2, TNFRSF21, PPP1R1B, IFNAR1, WFDC1, PARK7, ARSG, RNASE2, UNC5D, MXRA7, GNAI2, CADM2, KREMEN1, ADAM17, TNFSF12, ALCAM, KRT82, HBD, JAG2, PCSK9, COL3A1, PRSS23, KLK7, CRYM, SIRPB1, TGM3, SYNE1, NPC2, COL4A2, DNAJA1, MMP24OS, SCYL2, DSG1, COL5A1, ADGRF5, UBA1, NPY, TXN, MXRA8, EMILIN3, SIRPB2, ENO1, HSPA2, PON1, PCDHGA9, MATN2, DLD, AJAP1, MFSD6, HSP90AB1, GLB1, MOXD1, NOTCH2, MFAP5, LAMP1, EPHB3, TAFA2, GASK1B, MYOC, PASK, SCEL, CCER2, APLP2, ABCC2, HAVCR2, CTSL, NPEPPS, FUS, HSPA5, TWSG1, ENTPD1, ADA2, PRRG1, ADGRB3, NSF, PDXP, PIANP, CCN3, RPN2, GLCE, PTPRN2, LY96, SMPDL3A, C3, PRCP, CD33, SORD, TPM3, KRT86, GNPDA2, SERPING1, ARHGDIB, GRIA2, UNC5C, TNFRSF14, PGAM1, TTLL12, EIF5A, L1CAM, LAP3, GOLM1, SELENBP1, CLU, OS9, COL14A1, ST3GAL6, NEU1, WFDC2, PSMA4, CNTNAP2, FHL1, NEBL, ZP2, LACRT, LAMC2, PRG4, B4GALNT1, LOXL1, SERPINA12, GSR, DSCAML1, ALDOB, NHLRC3, RIPPLY2, MGAT5B, FKBP2, VIP, BRINP1, B4GALT2, TMEM59, TMED2, GSTO1, OSCAR, LILRB4, COL4A1, VCAM1, CCN5, TPM4, FAS, RET, HRNR, SCUBE1, ITLN1, MFGE8, CDH3, FLRT2, PAPPA, TINAGL1, TTR, SARAF, HSPA13, NUTF2, CNTN5, HLA-DRB5, GPI, RGMA, ACAN, CNN3, DNAJC10, SLPI, LEAP2, LAMB1, CHID1, FAM20B, PTPRF, CANT1, TGFBR2, SLITRK2, YWHAG, FSTL3, MARCO, GOLIM4, SMC1B, IGFBP2, CFL1, MANF, IL6ST, GDI2, CDH4, SLC3A2, AVP, AHSA1, PCDH19, AARS1, CGREF1, CDHR1, LTBR, DNER, QSOX2, CDH11, SERPINA5, IGFBP6, IFNAR2, CALB2, ERBB3, CTTN, ICAM2, MSN, AQP4, EFCAB14, PGRMC1, DIPK2B, LGALS1, IL18BP, PPP5C, CNTFR, SH3BGRL, CDH13, NME2, APOL1, EDIL3, SDCBP, C1GALT1C1, LAMTOR3, ERP44, ATP1A2, ANXA5, LDHB, TMX3, VWA1, RFNG, FAM174A, ENO2, KRT6A, FIS1, DDR1, ITIH2, DBN1, MELTF, OMD, PTPRO, KDR, RAB14, QSOX1, ADAM28, IGFBPL1, GMFB, PBXIP1, OBP2A, GAS1, HNRNPK, KRT77, SEMA3G, TFG, CP, ENTPD6, AMY1A, NTN4, CBLN2, F13B, NKPD1, EMILIN2, SERPINF1, SELENOF, PTPRG, NUDC, PPBP, JAM3, BACE1, DLST, DPP7, TSC22D1, PCDHA4, IGSF21, EIF4B, GLOD4, SEMA5A, PAPLN, ST8SIA3, ATP6AP2, SLITRK4, CALU, SLC38A10, CHGB, GTF2IRD2, RXYLT1, CACNA2D3, IGK, DPP4, JUP, HEPH, CDH8, LILRB1, LRFN1, CNTN6, FJX1, MTAP, CLSTN2, KRT9, NMB, SPRING1, SEZ6L2, S100A13, PRDX2, CRIPTO3, PMFBP1, SPOCK3, COL15A1, ITIH1, SUMF2, MMP2, PCMT1, ULBP2, NCAN, BPNT2, PLXNB2, FLRT1, GPM6A, PEBP1, FAM234A, PTPRZ1, FBLN7, FAM3A, PLEKHB1, SPARCL1, CAB39L, CHRD, SUCO, LGALS3, TTN, MEGF8, C1QL2, CTSZ, GREM2, CA2, EDN1, PSAT1, MANEAL, DEFB1, PPP1R7, TYRO3, PROZ, NUCB1, TPBG, CSMD3, PTPRN, TSPAN31, B3GALNT1, SLC9A7, CHADL, SYT7, C6, MERTK, HLA-DPA1, CDH19, OPCML, KRT5, ENPEP, FSCN1, SPPL2B, RNASE4, NDST1, NTNG1, CCK, APLP1, FCN3, CLN5, ARMH4, RARRES2, CLEC11A, PCM1, SEMA6D, DET1, MOG, ACP2, HILPDA, GALNT10, MRC2, NDRG4, DDT, EDN3, PPIB, DPP3, NPC1, ARPP21, ST6GALNAC2, MANEA, PXYLP1, CDON, KLK6, NCMAP, GANAB, ADGRE5, CFHR3, TSKU, WARS1, SFRP2, H6PD, CADM4, CREB3L3, C4BPA, SERPINE1, SLITRK6, GLIPR2, RNF13, PPP1CA, OLFML3, ACP6, NCR3LG1, LAMTOR2, VSTM2B, CALD1, IGFALS, FCGR3A, PCDHB5, PPIA, RNF167, MANBA, ZG16, GNAO1, PPIC, KRT17, CHST14, BIN1, GSTK1, NPW, CCL18, HHIP, KRT85, THBS2, CDH9, MAPT, FREM2, ALDH9A1, DSG2, CRHBP, GABARAP, PHPT1, NXPH1, MPI, GSTP1, TXNRD1, CD163, SV2B, SCRN1, TMEM132C, CNTNAP3, TMEM109, CD47, HLA-C, TNC, PPP3CA, CNTN3, ADAM22, PLXNA1, TAFA5, VCAN, PRRT3, C16orf89, VGF, WSCD2, RAD23B, FABP1, B2M, GBA1, HBEGF, PGF, YWHAZ, CRYL1, NRG3, EXT2, FOLH1, NIF3L1, OXT, GOT2, PSEN1, SAA2, PCLO, DCBLD2, ST8SIA1, CPXM1, FITM1, FKBP4, F9, S100A1, EXT1, MGRN1, FCGR3B, COX16, SAA1, XAB2, RFX3, SCUBE3, HPCAL1, SH3BGRL3, LTBP3, DCN, SDK1, CD81, TPM1, PCOLCE2, CORO1A, KITLG, BTN2A1, TOB2, PAPPA2, MYH11, IMPG2, MARCKSL1, TMSB10, PCDHGA5, ACHE, ADH5, COL5A2, CNTNAP5, GFRA1, PSMB4, ITIH3, NDUFV2, CDC42, ABO, GPX3, GFAP, ALDH1A1, S100B, HPR, EFEMP1, CDH7, CYRIB, SPP1, TAC3, CST4, LY6H, PPP2R1A, MEGF9, CHL1, F13A1, OAF, VIT, LINGO3, LRRC4, TPD52L2, PREP, STC1, TMPRSS5, BCHE, CTSS, QPRT, DCBLD1, MGAT2, CLIC1, CPVL, APOD, CANX, CACNA1E, HSP90B1, ITGA7, CHPF, PLOD2, ANGPTL7, SORCS1, ECM2, COL1A2, CEND1, TMEM132A, C7, ME1, SELENOM, FAM177A1, GALNT11, MANSC1, CA1, CPA2, ITIH5, EZR, NRGN, TXNDC16, IL6R, FTH1, ACTA1, SPDYA, SCN2B, PDIA3, LANCL1, RAP1B, SHBG, SFTPD, SV2A, UNC5A, PAMR1, ROBO4, METRN, MPST, H2AC20, SULF1, TPPP3, CALR, CAST, ENPP5, SCUBE2, SFN, APCS, GOLM2, MASP1, CSPG4, MEP1A, ISM1, KRT76, EPHA5, CR1, RELT, RPH3A, MET, GSS, RTN4RL2, LCAT, CTSB, RNF123, ITGB8, FDPS, AGT, ADAMTS1, CD320, CELSR2, COA3, FGF10, KRT13, ACTN4, CST3, LYVE1, GPR37, APOA1, GLO1, LPP, SLC5A5, PEBP4, PFN1, CDH6, C1QTNF7, FCGR2A, SDC4, H3-4, CTHRC1, SERPINF2, LYZ, PTPRM, DNAJB2, SLC9A6, NICOL1, SPHKAP, PDAP1, APOE, PIK3IP1, CEP68, FLG2, TPM2, COMP, CFAP210, HCN2, CAPN1, NME3, CNDP1, CPLX2, N4BP2L2, GALNT7, TBCA, PCSK2, PDCD6IP, ROBO2, TMEM108, KLK10, RIDA, HS6ST1, SNED1, CCDC80, IL1RAP, CA4, GPR37L1, EPB41L1, DBH, ST6GAL2, APOC1, PLXNB1, RBP3, LMOD1, JMJD8, DPP10, TNR, F10, CLSTN3, DGCR2, RBBP9, THBS1, HK1, FABP7, CAB39, CPB2, AKAP5, NPNT, ENPP4, PFN2, SPTBN1, SPESP1, IGSF1, ATP6V1E1, NXPH4, HEG1, CSTA, ATP1A1, EPB41L2, VTI1A, C4BPB, PCP4, SLIT3, GPR158, THBS3, PRDX5, F3, LCN2, TTC9B, PTPA, TCN2, PSMA2, ARHGAP36, YWHAH, POMC, SORL1, RAB4A, PDGFD, CRISPLD1, QPCTL, SCARF1, EIF6, SPINT2, KRT80, AGRN, FZD2, GALNT2, PRND, LRP1, PUDP, FGG, HRG, TOM1, CXCL16, NUDT1, NUCB2, EMILIN1, AOC3, GPRC5B, MMP28, ADIPOQ, CD14, ITM2B, UXS1, HAPLN4, ITGAM, PCDH7, CETP, LDHA, SPON2, SBSPON, EFNB1, PTPRR, ATRN, NRXN3, MAN1B1, CPA4, SERPINB1, PSMB5, NOP56, ERMN, PCDHB14, TNFRSF6B, VTN, CNTNAP4, UBE2K, FAT3, MMP14, CAPZA2, CHST10, PRAP1, VIM, ECM1, ST8SIA5, DDR2, PLD3, LRFN5, FNDC9, CTSA, NBL1, UCHL1, ANG, CHIT1, PLAT, PLA2G7, NID1, MFNG, ADAMTSL1, AZGP1, SPOCK1, GPNMB, DHH, UBQLN2, TNFRSF1A, APOL3, FSTL5, HAGH, TPD52, FGFBP2, KRT2, PRDX3, FNDC1, TAGLN3, GGCT, PKP1, KIF2C, PDE3A, CCL14, DKK3, HGFAC, CD200, KNG1, NTM, PLA2G15, SERPINB9, CKM, HSPB1, GAL3ST4, FXYD7, STMN1, PRG2, LUZP2, HLA-A, CMBL, CD84, SPARC, FAT1, MAT2A, NLGN3, FAT4, REXO2, MUC7, PCSK5, HSPE1, PROCR, P3H4, FAF1, SAE1, TGFBR3, LECT2, LINGO1, NGFR, PLA2R1, GLRX, GRB2, ICAM5, PDCD5, RTN1, GXYLT1, CSF1R, PLS3, GM2A, CTSD, MYL9, PDGFRA, PTPRU, FOLR1, HEXA, A4GALT, C1QB, ADH1B, STX8, CDH18, NRXN1, CDH22, B3GNT2, PSMB6, CD302, PKDCC, NCSTN, ANPEP, CBR1, PTPRT, CNTNAP1, NECTIN2, CRB2, SLC12A2, DDB1, COL11A1, JAG1, STMN3, MRC1, PITHD1, KLK8, TNXB, BDNF, HAMP, SLURP2, GP1BA, IRX4, RARRES1, TGFBR1, LMAN1, GDF10, CHST7, CNPY4, SHISA5, PNOC, JCHAIN, CDH5, MAPRE1, UBB, NPDC1, DPYSL3, PEA15, RAB3A, CEP192, DSC3, NOMO2, CDH23, SPINK1, RBP1, CHAD, MAN2B2, CPM, MIA, FAT2, F7, ASTN2, HYAL1, BCAS1, CAMK2B, CTSC, MST1, COL18A1, COL6A3, SLC4A4, HS3ST1, CNP, FAM241B, NAGA, KRT23, PXDN, SHH, LTBP1, PLEC, CDH15, CBLN3, SRPX, PIP, HLA-B, TBCB, EEF1A1, XXYLT1, ACOT12, PTPRD, CA14, IFI30, COL6A2, FBLN5, VWA7, CFHR5, TM9SF3, LFNG, HAPLN3, CD109, TNFRSF1B, PENK, CADM1, SFRP4, HMCN1, TIMP2, OSGEPL1, DPP6, C1QL3, PAFAH1B1, SBSN, H2BC18, CCN2, CLEC3B, GPC6, CSRNP1, CACNB1, MESD, ARSB, SEMA6A, CD300LF, PGLYRP2, FTL, HLA-DRB1, PTPRS, CRISP3, TXNDC5, RCN2, EFHD1, UGGT1, SEMA3C, SCPEP1, PRDX6, MFAP4, MYH1
